Paper: PMC2630383
Source: Rummagene, which extracts columns of genes from supplementary tables. Genes are given as human symbols even where the study used another organism, and not in the table's order.

Column: v1.xml-Table_1-Unnamed_0
Genes (7): NLRP1, CIITA, NOD2, NAIP, NLRP7, NLRP12, NLRP3
